Gene lists read by software from the paper's tables and supplementary files (Rummagene). Names were converted to human gene symbols, whatever the organism studied; row order is not kept.

Genes (6): GAPDH, HMOX1, KEAP1, NQO1, SLC7A11, TXNRD1
Column: antioxidants-14-00248.nxml-Table_1-Unnamed_0

Paper: PMC11939276
